Paper: PMC11284801
Gene lists read by software from the paper's tables and supplementary files (Rummagene). Names were converted to human gene symbols, whatever the organism studied; row order is not kept.

Column: jm4c01120_si_001.pdf-0-Kinase
Genes (23): TNK2, IRAK4, NEK9, FLT3, MAPK8, PAK3, PLK1, MELK, MAPK9, MAPK10, LRRK2, TNIK, EIF2AK3, MAPKAPK3, PLK2, RPS6KA6, MYLK4, STK16, CSF1R, RPS6KA3, HCK, MKNK2, NEK1

Column: jm4c01120_si_001.pdf-3-Kinase
Genes (26): VRK2, TAOK1, GRK3, MAP2K6, BRSK2, NIM1K, FGR, TXK, NTRK3, BLK, MARK4, PKMYT1, WNK3, CLK1, NEK5, MYO3A, PAK4, EPHB1, EPHA7, CDC42BPG, CHEK1, ROCK1, PIM1, LATS2, DCLK2, AXL

Column: jm4c01120_si_001.pdf-4-Kinase
Genes (25): TSSK2, MARK3, MAK, EPHA5, IRAK1, TYK2, NEK2, TESK2, EPHB2, EPHA4, STK26, MAP2K4, DMPK, EPHA6, WNK1, DAPK1, DYRK3, RIPK3, EIF2AK4, EIF2AK2, BRAF, RET, NTRK1, SIK2, TLK1

Column: jm4c01120_si_001.pdf-5-Kinase
Genes (22): WNK2, NTRK2, TEC, MARK1, GRK6, FGFR2, MAPK3, CSK, DYRK1B, LATS1, DYRK2, DDR2, FGFR1, SRMS, PASK, PAK5, SRPK1, LYN, DDR1, CHEK2, CAMK4, RIPK4

Column: jm4c01120_si_001.pdf-6-Kinase
Genes (23): NEK3, TNK1, SBK1, ABL1, SYK, PAK6, SIK1, JAK1, CLK3, HIPK2, INSR, JAK3, FYN, HIPK3, MAP2K2, ULK3, SGK2, CSNK1G2, PTK2B, MAPKAPK2, PIM2, MAP3K2, FER

Column: jm4c01120_si_001.pdf-7-Kinase
Genes (24): CLK4, MAP3K21, RAF1, NEK4, EPHB3, BRSK1, GRK7, NEK6, ITK, ZAP70, AKT1, MAP3K1, DAPK2, GRK2, MUSK, IGF1R, EPHA8, GRK4, DYRK4, JAK2, HIPK1, FGFR4, SRPK2, GRK1

Column: jm4c01120_si_001.pdf-8-Kinase
Genes (23): TGFBR2, TTBK2, SIK3, CLK2, MAP2K1, PLK3, EPHB4, WEE1, EPHA3, DSTYK, KSR1, DCLK1, TLK2, MAP2K3, EEF2K, LIMK2, TESK1, PRKX, RPS6KA2, AKT3, MAP2K7, MAP3K3, MYLK3

Column: jm4c01120_si_001.pdf-10-Table_S2_Inhibition_of_kinase_activity_by_78
Genes (24): WEE1, EIF2AK1, AKT3, AKT2, NEK6, MAPK9, MAP3K3, BRAF, EPHA3, MAPK10, PIM1, MAPK8, CDC42BPG, LATS2, TESK1, DDR2, VRK2, EIF2AK3, MAP3K21, DCLK2, PDGFRB, TNIK, PI4KA, NEK9

Column: jm4c01120_si_001.pdf-11-Table_S2_Inhibition_of_kinase_activity_by_78
Genes (23): SGK2, MAPKAPK2, NEK11, EPHB4, CAMKK2, AXL, DDR1, FYN, MAP3K2, DCLK1, MAP3K1, EPHB3, LRRK2, SNRK, PRKACB, WNK1, PIP5K1C, TTBK1, TSSK2, FGFR4, HASPIN, PLK3, NEK5

Column: jm4c01120_si_001.pdf-12-Table_S2_Inhibition_of_kinase_activity_by_78
Genes (31): MAP2K3, RPS6KA2, WNK2, CAMKK1, STK16, HCK, STK33, NEK3, EPHA1, MAP2K5, CAMK2A, RPS6KA6, IRAK4, EPHA2, CLK3, JAK2, RPS6KA3, LIMK1, BRSK2, PASK, PAK2, CAMK2D, BLK, PHKG2, EPHA7, MUSK, BTK, WNK3, TESK2, MAP2K7, ULK3

Column: jm4c01120_si_001.pdf-13-Table_S2_Inhibition_of_kinase_activity_by_78
Genes (26): PLK1, PAK4, MAST3, EPHA6, JAK1, SRPK2, MAPK3, GRK1, TTBK2, PAK5, MARK1, MAP2K4, STK11, GRK7, LATS1, CAMK2G, PRKCD, CLK4, CLK2, GRK6, DSTYK, CHEK1, INSR, GRK3, EPHB2, PHKG1

Column: jm4c01120_si_001.pdf-14-Table_S2_Inhibition_of_kinase_activity_by_78
Genes (34): ULK1, BRSK1, FER, FGFR2, TEC, RIPK4, EEF2K, EGFR, MYLK4, EPHA4, GRK4, TYK2, ABL1, CHEK2, AKT1, DAPK1, ULK2, RPS6KA1, IGF1R, ROCK1, GRK5, PTK2B, NTRK2, MARK4, TLK2, MAP2K2, MYLK3, PIM3, RET, SPHK1, TBK1, HIPK4, MKNK2, SGK1

Column: jm4c01120_si_001.pdf-16-Table_S2_Inhibition_of_kinase_activity_by_78
Genes (29): SYK, TNK1, PRKCA, RAF1, ARAF, SIK3, MAP2K6, PIP5K1A, EPHA5, RIPK2, TGFBR2, LYN, FGFR3, PRKX, LCK, SRPK1, DMPK, CLK1, PDGFRA, HIPK1, DYRK3, CSF1R, MARK3, NIM1K, ZAP70, PIM2, PRKCG, FGR, TXK

Column: jm4c01120_si_001.pdf-18-Table_S2_Inhibition_of_kinase
Genes (8): MYO3B, MELK, NEK1, LIMK2, KSR2, MAP2K1, HIPK2, FLT3

Column: jm4c01120_si_001.pdf-18-Table_S2_Inhibition_of_kinase_1
Genes (9): CAMK1G, SRMS, KSR1, SIK1, MYO3A, ALK, MAPKAPK3, SPHK2, PLK2
